Source: Rummagene, which extracts columns of genes from supplementary tables. Genes are given as human symbols even where the study used another organism, and not in the table's order.

Genes (5): GAR1, MYC, MKI67, NOP10, NHP2
Column: 41416_2020_1045_MOESM1_ESM.docx-2-Unnamed_0
Caption: The Nottingham BC patient cohort was used to evaluate the immunohistochemical (IHC) expression of DKC**1**  Supplementary material

Paper: PMC7653035
